Paper: PMC10164992 (part 1 of 2)
Gene lists read by software from the paper's tables and supplementary files (Rummagene). Names were converted to human gene symbols, whatever the organism studied; row order is not kept.

Column: Table_2.xlsx-EGFR_co_mutations-Genie_cohort_v8_1
Caption: Click here for additional data file
Genes (561): ABCB11, ABL1, ACVR1, ADGRA2, AGO2, AKT1, AKT2, AKT3, ALK, AMER1, ANKRD11, APC, AR, ARAF, ARHGAP35, ARHGEF12, ARID1A, ARID1B, ARID2, ARID5B, ASXL1, ASXL2, ATM, ATR, ATRX, AURKA, AURKB, AXIN1, AXIN2, AXL, B2M, BABAM1, BAP1, BARD1, BBC3, BCL2, BCL2L1, BCL2L11, BCL6, BCOR, BCORL1, BIRC3, BLM, BMPR1A, BORCS8-MEF2B, BRAF, BRCA1, BRCA2, BRD3, BRD4, BRIP1, BTG1, BTK, BUB1B, CADM2, CALR, CARD11, CASP8, CBFA2T3, CBL, CBLB, CCND2, CCND3, CCNE1, CCNQ, CD274, CD276, CD79A, CD79B, CDC73, CDH1, CDH4, CDK12, CDK4, CDK6, CDK8, CDKN1A, CDKN1C, CDKN2A, CDKN2B, CDKN2C, CEBPA, CENPA, CHD5, CHEK1, CHEK2, CIC, CIITA, CLDN18, COL1A1, COL2A1, COL7A1, COP1, CREBBP, CRLF2, CRTC2, CSDE1, CSF1R, CSF3R, CTCF, CTLA4, CTNNA1, CTNNB1, CUL3, CUX1, CXCR4, CYLD, CYSLTR2, DAXX, DCLRE1C, DDB2, DDR2, DDX41, DGKH, DICER1, DIS3, DIS3L2, DMD, DNAJB1, DNMT3A, DNMT3B, DOCK8, DOT1L, DROSHA, DUSP6, E2F3, EGFR, EGLN1, ELF3, ELOC, EME1, EP300, EPAS1, EPCAM, EPHA3, EPHA5, EPHA7, EPHB1, ERBB2, ERBB3, ERBB4, ERCC1, ERCC2, ERCC3, ERCC4, ERCC5, ERCC6, ERF, ERG, ERRFI1, ESPL1, ESR1, ESR2, ETV1, ETV4, ETV6, EXO1, EXT1, EXT2, EZH2, FAAP100, FAAP24, FAN1, FANCA, FANCB, FANCC, FANCD2, FANCE, FANCF, FANCG, FANCI, FANCM, FAT1, FAT3, FBXW7, FGF23, FGF3, FGF4, FGFR1, FGFR2, FGFR3, FGFR4, FH, FLCN, FLT1, FLT3, FLT4, FOXA1, FOXL2, FOXO1, FOXP1, FUBP1, FUS, FYN, GABRA6, GALNT12, GATA1, GATA2, GATA3, GATA6, GEN1, GLI1, GLI2, GLI3, GNA11, GNAQ, GNAS, GPC3, GREM1, GRIN2A, GRM3, GSK3B, H3-3B, H3-4, H3-5, H3C7, HABP2, HDAC4, HELQ, HFE, HGF, HIF1A, HLA-B, HNF1A, HOXB13, HRAS, ID3, ID4, IDH1, IDH2, IFNGR1, IGF1R, IGF2, IGF2R, IKBKE, IKZF1, IKZF2, IKZF3, IL10, IL7R, INHBA, INPP4A, INPP4B, INSR, IRF4, IRS1, IRS2, ITK, JAK1, JAK2, JAK3, JAZF1, JUN, KAT6A, KAT6B, KCNQ1, KDM5A, KDM5C, KDM6A, KDM6B, KDR, KEAP1, KIF1B, KIT, KLF2, KLF4, KLHL6, KMT2A, KMT2B, KMT2C, KMT2D, KNSTRN, KRAS, LATS1, LATS2, LEF1, LIFR, LIG4, LMO1, LRP1B, LYN, LZTR1, MAFB, MAML2, MAP2K1, MAP2K2, MAP2K4, MAP3K1, MAP3K13, MAP3K2, MAP3K9, MAPK1, MAPKAP1, MAX, MCL1, MCM8, MDC1, MDM2, MDM4, MECOM, MED12, MEN1, MET, MGA, MITF, MLH1, MLH3, MPL, MRE11, MSH2, MSH3, MSH6, MSI1, MST1R, MTOR, MUTYH, MYB, MYBL1, MYC, MYCL, MYCN, MYD88, MYOD1, NBN, NCKAP5, NCOA3, NCOR1, NEGR1, NEIL1, NEIL3, NF1, NF2, NFE2L2, NFKBIA, NFKBIE, NFKBIZ, NIPBL, NKX2-1, NKX3-1, NOTCH1, NOTCH2, NOTCH3, NOTCH4, NPM1, NPRL2, NPRL3, NRAS, NRG1, NSD1, NSD2, NSD3, NTHL1, NTRK1, NTRK2, NTRK3, NUP93, PAK1, PAK5, PALB2, PARP1, PAX5, PAX7, PAXIP1, PBRM1, PCLO, PDCD1LG2, PDGFRA, PDGFRB, PGBD3, PGR, PHOX2B, PIK3C2B, PIK3C2G, PIK3C3, PIK3CA, PIK3CB, PIK3CD, PIK3CG, PIK3R1, PIK3R2, PIK3R3, PLCB4, PLCG2, PLK2, PMAIP1, PML, PMS1, PMS2, POLB, POLD1, POLE, POLH, POLQ, POT1, POU3F2, PPARG, PPM1D, PPP2R1A, PRAME, PRDM1, PRDM14, PREX2, PRKAR1A, PRKCI, PRKCZ, PRKD1, PRKDC, PRKN, PRPF8, PRSS2, PRSS8, PSMD13, PTCH1, PTCH2, PTEN, PTK2, PTK2B, PTPN11, PTPN14, PTPRB, PTPRD, PTPRS, PTPRT, QKI, RAC1, RAD21, RAD50, RAD51B, RAD51C, RAD51D, RAD54B, RAF1, RARA, RASA1, RB1, RBBP8, RBM10, RECQL4, REL, RET, RHBDF2, RHOA, RHOH, RHPN2, RICTOR, RIF1, RINT1, RIT1, RNF43, ROBO1, ROS1, RPA1, RPS6KA4, RPTOR, RSPO3, RUNX1, RUNX1T1, RXRA, RYBP, SDHA, SDHAF2, SDHB, SDHC, SDHD, SERPINA1, SETBP1, SETD2, SF1, SF3B1, SH2B3, SH2D1A, SIN3A, SLC25A13, SLC34A2, SLIT2, SLITRK6, SLX4, SMAD2, SMAD4, SMARCA2, SMARCA4, SMARCB1, SMARCD1, SMARCE1, SMC1A, SMO, SOCS1, SOS1, SOS2, SOX17, SOX2, SOX9, SPEN, SPOP, SPRY1, SPTA1, SRC, STAG2, STAT3, STAT4, STAT5B, STAT6, STK11, SUFU, SUZ12, SYK, SYNE1, TAL1, TBX3, TCF3, TCF7L1, TCF7L2, TDG, TEK, TENT5C, TERT, TET1, TET2, TGFBR2, TLR4, TMPRSS2, TNFAIP3, TNFRSF14, TOP1, TOP2A, TOPBP1, TP53, TP53BP1, TP63, TRAF7, TRIM37, TSC1, TSC2, TSHR, TSHZ2, TSHZ3, TSLP, U2AF1, UPF1, USP28, USP8, VEGFA, VHL, VTCN1, WHR1, WRN, WT1, XIAP, XPA, XPC, XPO1, XRCC1, XRCC2, XRCC5, YES1, ZFHX3, ZFHX4, ZNF217, ZNF703, ZNRF3, ZRSR2

Column: Table_2.xlsx-ERBB2_co_mutations-Gene
Caption: Click here for additional data file
Genes (353): ABCB11, ABL1, ABRAXAS1, ACVR1, ADGRA2, AGO2, AKT1, AKT2, ALK, ALOX12B, AMER1, ANKRD11, APC, AR, ARAF, ARFRP1, ARHGAP35, ARID1A, ARID1B, ARID2, ASXL1, ATM, ATR, ATRX, AURKA, AXIN1, BABAM1, BAP1, BCL2L12, BCL6, BCOR, BCORL1, BIRC3, BRAF, BRCA1, BRCA2, BRCC3, BRD3, BRIP1, BTK, CADM2, CARD11, CBFA2T3, CBFB, CBL, CCND2, CCND3, CCNE1, CDC73, CDH1, CDK12, CDK4, CDK6, CDK8, CDKN1A, CDKN1B, CDKN1C, CDKN2A, CEBPA, CHEK2, CIC, CIITA, COL7A1, CREBBP, CRLF2, CRTC1, CSF1R, CSF3R, CTCF, CTNNB1, CUX1, CYLD, DCLRE1C, DCUN1D1, DDB1, DDB2, DDR2, DICER1, DNMT3A, DOCK8, DROSHA, EED, EGFR, EP300, EPHA3, EPHA5, EPHA7, EPHB1, ERBB2, ERBB3, ERBB4, ERCC2, ERCC5, ERCC6, ERF, ESR1, ETV1, ETV4, ETV5, EXO1, EXT1, EZH1, EZH2, FAN1, FANCA, FANCC, FANCG, FANCI, FANCM, FAT1, FAT3, FBXW7, FGF3, FGFR2, FGFR3, FGFR4, FLCN, FLT1, FLT3, FLT4, FOXA1, FOXL2, GALNT12, GATA1, GATA2, GATA3, GATA6, GBA1, GLI1, GLI2, GLI3, GNA11, GNAS, GPC3, GREM1, GRIN2A, H3-5, H3C7, HGF, HNF1A, HOXB13, HRAS, HSP90AA1, IDH1, IGF1R, IKBKE, IKZF1, INHBA, INPPL1, IRS1, IRS2, JAK1, JAK2, JAK3, KAT6A, KCNIP1, KCNQ1, KDM6A, KDR, KEAP1, KIF1B, KIT, KMT2A, KMT2B, KMT2C, KMT2D, KRAS, LIG4, LMO1, LRP1B, MAP2K4, MAP3K1, MAPK1, MCL1, MCM8, MDC1, MDM2, MECOM, MED12, MEN1, MGA, MITF, MLH1, MPL, MSH3, MSH6, MTOR, MYC, MYCL, MYD88, MYOD1, NBN, NCOR1, NEGR1, NF1, NF2, NFE2L2, NFKBIZ, NKX2-1, NOTCH1, NOTCH2, NOTCH3, NOTCH4, NPM1, NPRL3, NR0B1, NRAS, NSD1, NSD2, NSD3, NTHL1, NTRK1, NTRK2, NTRK3, NUF2, PALB2, PBRM1, PDCD1, PDCD1LG2, PDGFRA, PDGFRB, PDPK1, PGR, PHOX2B, PIK3C2G, PIK3CA, PIK3CB, PIK3CG, PIK3R1, PIK3R2, PLCG2, PLK2, PMS1, PMS2, PNRC1, POLD1, POLE, POLQ, PPM1D, PPP2R1A, PPP4R2, PRAME, PRDM1, PREX2, PRF1, PRKCI, PRKCZ, PRKD1, PRKDC, PRKN, PRPF40B, PRPF8, PTCH1, PTEN, PTK2B, PTPN11, PTPN14, PTPRD, PTPRS, PTPRT, RAC1, RAD21, RAD50, RAD51, RAD51C, RAD54B, RAF1, RANBP2, RARA, RASA1, RB1, RBBP8, RBM10, RECQL4, REL, RET, RHOA, RICTOR, RIF1, RINT1, RNF43, RPA1, RPS6KB2, RPTOR, RRAGC, RUNX1, RYBP, SDHA, SDHAF2, SDHC, SETBP1, SETD2, SF1, SF3B1, SH2B3, SH2D1A, SLC25A13, SLIT2, SLX4, SMAD2, SMAD4, SMARCA4, SMARCB1, SMARCE1, SMO, SMYD3, SNCAIP, SOS1, SOX2, SOX9, SPEN, SPOP, SPRED1, SPTA1, SRC, STAG2, STAT5B, STAT6, STK11, STK40, SYNE1, TCF3, TCF7L1, TCF7L2, TENT5C, TERT, TET1, TET2, TGFBR2, TLR4, TMPRSS2, TNFAIP3, TNFRSF14, TOP2A, TP53, TP53BP1, TP63, TRAF7, TSC1, TSC2, TSHZ3, UIMC1, UPF1, UROD, USP28, USP8, XPC, XPO1, XRCC1, YAP1, ZFHX3, ZNF217, ZRSR2

Column: Table_2.xlsx-ERBB4_co_mutations-Gene
Caption: Click here for additional data file
Genes (175): AKT1, AMER1, ANKRD11, APC, AR, ARAF, ARHGAP35, ARID1A, ARID1B, ASXL1, ASXL2, ATM, ATR, ATRX, AURKB, AXIN2, BBC3, BMPR1A, BORCS8-MEF2B, BRAF, BUB1B, CARD11, CARM1, CBL, CCND1, CDH1, CDKN1A, CDKN2A, CIITA, DDR2, DICER1, DMC1, DMD, DNMT1, DNMT3A, DOT1L, EGFR, EIF4E, ELANE, EP300, EPHA3, EPHA7, EPHB1, ERBB2, ERBB3, ERBB4, ERCC4, ERCC5, ESR1, ETV1, FANCB, FANCC, FAS, FAT1, FBXW7, FGFR1, FGFR2, FGFR4, FLT1, FLT3, FLT4, FOXL2, FOXP1, GATA2, GATA3, GLI1, GSK3B, H1-2, H3C7, HGF, HOXB13, IGF1R, IKZF1, IL7R, INPP4B, IRF4, IRS2, KDM5A, KDM5C, KDM6A, KDR, KEAP1, KLF4, KMT2A, KMT2B, KMT2C, KMT2D, KRAS, LATS1, MAP3K1, MAPKAP1, MED12, MEN1, MGA, MITF, MSH2, MST1R, MTA1, MTOR, MUTYH, MYBL1, MYCN, NBN, NF1, NOTCH1, NOTCH2, NOTCH3, NOTCH4, NPM1, NTRK2, PAK5, PARP1, PAX5, PBRM1, PDGFRA, PGR, PHOX2B, PIK3CA, PIK3R1, PLCG2, PMS2, POLD1, POLE, PPP2R1A, PRDM1, PRKAR1A, PRKCZ, PRPF8, PTCH1, PTEN, PTPRD, PTPRT, RAD21, RAD51D, RAD54B, RASA1, RB1, RBM10, RECQL4, REL, RICTOR, RIF1, RNF43, ROS1, RUNX1, SDHA, SDHAF2, SERPINA1, SETD2, SF3B1, SMAD4, SMARCA4, SMARCB1, SMC3, SMO, SOCS1, SOS1, SPOP, STK11, TAP1, TBX3, TCF3, TCF7L2, TERT, TET1, TET2, TNFAIP3, TP53, TSC1, TSC2, USP28, VHL, WT1, XPC, ZFHX3

Column: Table_4.xlsx-EGFR_coalterations-Gene; Table_4.xlsx-EGFR_coalterations-Gene_1
Caption: Click here for additional data file
Genes (2122): A2ML1, AAAS, AACS, AADACL2, AARS1, ABCA12, ABCA13, ABCA5, ABCA6, ABCA7, ABCA9, ABCB10, ABCB5, ABCB7, ABCC2, ABCC8, ABCG8, ABI3BP, ACACA, ACADVL, ACER1, ACER3, ACOX2, ACR, ACSL6, ACSM2A, ACSM2B, ACSM4, ACSM5, ACSS1, ACTB, ACTL8, ACTR3, ACTRT1, ACVR2A, ACY3, ADA2, ADAM2, ADAM28, ADAM29, ADAM32, ADAM7, ADAMTS12, ADAMTS13, ADAMTS15, ADAMTS16, ADAMTS20, ADAMTS4, ADAMTS5, ADAMTS8, ADAMTSL3, ADGRB3, ADGRE3, ADGRF4, ADGRF5, ADGRG4, ADGRG5, ADGRL2, ADGRL4, ADGRV1, ADH7, ADIG, ADPRM, ADRM1, AFF2, AFF3, AGBL1, AGGF1, AGO1, AGR3, AGRN, AHCYL2, AHNAK, AHNAK2, AIM2, AJM1, AK7, AKAP3, AKAP6, AKNA, ALAS2, ALB, ALG6, ALK, ALOX12, ALOXE3, ALPG, ALPK1, ALPL, ALX4, AMBN, AMER1, AMER3, ANAPC5, ANAPC7, ANGPT4, ANGPTL7, ANK1, ANK2, ANK3, ANKAR, ANKFN1, ANKHD1, ANKIB1, ANKRD10, ANKRD30A, ANKRD30B, ANKRD34A, ANKRD35, ANKRD53, ANKS1A, ANKS3, ANO4, ANO5, ANXA3, AOX1, AP3M2, AP4E1, AP4M1, AP5Z1, APBB1, APBB1IP, APC, APC2, API5, APLP1, APOB, APOBR, APPL2, ARAP2, ARF5, ARFGEF2, ARFGEF3, ARHGAP15, ARHGAP19, ARHGAP25, ARHGAP28, ARHGAP4, ARHGAP5, ARHGDIA, ARHGEF15, ARHGEF19, ARHGEF26, ARHGEF5, ARID1A, ARID5B, ARL6IP6, ARMC2, ARMCX5, ARMCX6, ASAP1, ASCC1, ASGR1, ASRGL1, ASTN1, ASXL3, ATAD2, ATF4, ATF6B, ATF7IP2, ATG2A, ATG2B, ATMIN, ATOH8, ATOSA, ATP11A, ATP1A3, ATP2A1, ATP2B1, ATP6V0A1, ATP6V1B1, ATP6V1G3, ATP8A2, ATR, ATRX, ATXN2L, ATXN7L3, AUTS2, AXDND1, AXIN1, B4GALT5, BABAM2, BAG3, BAZ2A, BBS1, BCAS3, BCL11A, BCOR, BDP1, BICDL1, BIN3, BIRC6, BLK, BLOC1S6, BLTP3A, BLTP3B, BMP1, BMP15, BMPR1A, BMPR1B, BMPR2, BMS1, BNC1, BNC2, BOD1L1, BORA, BPGM, BPIFA2, BPIFB3, BPIFB4, BPTF, BRCA1, BRD2, BRD8, BRINP1, BTAF1, BTBD3, BTK, BTN3A2, BUB1, C1QL3, C1QTNF9B, C4BPA, CACHD1, CACNA1C, CACNA1D, CACNA1E, CACNA1F, CACNA1I, CACNA1S, CACNA2D2, CACNG5, CAD, CADM2, CADPS, CALCRL, CALR, CAMK1D, CAMTA1, CANX, CAPN7, CAPRIN1, CAPRIN2, CARD6, CARS1, CASQ1, CASS4, CATSPER1, CATSPERB, CBLB, CBLN1, CBX5, CC2D2A, CCAR1, CCBE1, CCDC110, CCDC12, CCDC124, CCDC125, CCDC141, CCDC144A, CCDC171, CCDC172, CCDC39, CCDC63, CCDC77, CCDC8, CCDC88B, CCDC93, CCNG1, CCNP, CCR6, CCSER1, CCT2, CCT3, CD109, CD14, CD163, CD163L1, CD1A, CD22, CD226, CD300A, CD37, CD72, CD80, CD82, CD96, CDC23, CDC42BPA, CDC42BPB, CDH1, CDH10, CDH11, CDH13, CDH17, CDH18, CDH23, CDH26, CDH6, CDH8, CDHR1, CDHR3, CDK11A, CDK11B, CDK12, CDKL2, CDKL5, CDKN1A, CDKN2A, CDR2L, CEACAM3, CELF2, CEMIP, CENPC, CENPF, CEP162, CEP19, CEP192, CEP68, CES5A, CFAP184, CFAP251, CFAP263, CFAP43, CFAP47, CFAP52, CFAP54, CFAP58, CFHR4, CFI, CFP, CHAC2, CHD1, CHD2, CHD7, CHML, CHMP1B, CHRM2, CHSY1, CIAO2A, CIAO3, CILK1, CKAP2, CKAP5, CKB, CKMT1A, CKS2, CLCA1, CLCN1, CLCNKB, CLIC4, CLIP1, CLIP2, CLIP3, CLMN, CLP1, CLSTN2, CMKLR1, CMTR1, CMYA5, CNGA4, CNGB3, CNR1, CNTN1, CNTN2, CNTNAP2, COG3, COG6, COL11A1, COL14A1, COL16A1, COL17A1, COL19A1, COL1A2, COL22A1, COL25A1, COL26A1, COL4A4, COL4A6, COL5A1, COL5A3, COL6A2, COL6A5, COL6A6, COLQ, COP1, COPS2, COPS4, COPS8, CPA1, CPN1, CPXCR1, CR1, CRB1, CREB3L2, CRHR2, CRIM1, CRISP3, CRNN, CRYBG2, CSAG1, CSMD1, CSMD3, CSN3, CSNK1A1, CSNK1G3, CSPP1, CSRNP3, CTAGE1, CTTNBP2, CUBN, CUL1, CUL4B, CUL9, CUX2, CWC25, CXCL17, CYFIP1, CYFIP2, CYP11B2, CYP26B1, CYP27B1, CYP2C8, CYP2R1, CYP4A11, CYP4F12, CYP4F2, CYP4X1, CYRIA, CYSLTR2, CYTH4, DAAM1, DACT1, DAO, DAZAP1, DBF4, DCAF12L1, DCAF12L2, DCAF4L2, DCC, DCHS1, DCHS2, DCLK2, DCLRE1B, DCN, DCTN6, DDB1, DDI1, DDIT4L, DDR2, DDX4, DDX6, DEFB110, DEFB132, DEFB134, DENND1C, DENND2A, DENND4A, DEPDC5, DEPDC7, DES, DGKG, DHX29, DHX32, DHX34, DIAPH2, DIAPH3, DIP2C, DKK2, DLC1, DLG1, DLG5, DLGAP4, DLGAP5, DLL1, DMD, DMTF1, DMXL2, DNA2, DNAAF5, DNAH10, DNAH11, DNAH17, DNAH3, DNAH5, DNAH7, DNAH9, DNAI3, DNAJA3, DNAJA4, DNAJB11, DNAJB8, DNAJC12, DNAJC13, DNAJC21, DNAJC5B, DNAJC6, DNER, DNM2, DNMT3L, DNTTIP2, DOCK10, DOCK11, DOCK2, DOCK6, DOP1A, DOT1L, DPEP1, DPP10, DPP8, DPPA3, DPPA4, DPPA5, DPT, DPYSL5, DRP2, DSC3, DSG2, DSP, DST, DTWD1, DTX3, DUS1L, DUSP22, DVL3, DYNC1I1, E2F8, ECEL1, ECHS1, EDAR, EDEM2, EDIL3, EDRF1, EEF1G, EEF2, EFCAB6, EGFLAM, EGFR, EGR4, EHBP1L1, EHMT2, EIF2AK2, EIF3F, EIF3M, EIF4A1, ELAVL1, ELMO1, ELOVL7, ELP4, EMILIN2, ENPEP, ENPP7, EOMES, EPB41L3, EPB41L5, EPC1, EPC2, EPHA2, EPHB2, EPN1, EPRS1, ERBB2, ERBB3, ERBB4, ERICH3, ERICH5, ERICH6, ERV3-1, ESRP2, ETFBKMT, ETV5, EVC, EVC2, EXO1, EXOC3L2, EXPH5, EYS, F5, F8, FAAP24, FAM111A, FAM114A1, FAM120A, FAM120C, FAM135B, FAM167B, FAM177B, FAM209A, FAM47E-STBD1, FAM50B, FAN1, FANCA, FANCC, FAP, FAR1, FASTKD3, FAT1, FAT2, FAT3, FAT4, FBF1, FBH1, FBN1, FBN2, FBN3, FBXL13, FBXO5, FCER2, FCGBP, FCGRT, FCRL3, FCRL6, FDCSP, FDPS, FEM1C, FER1L6, FGFBP1, FGFR3, FGFRL1, FHDC1, FHOD1, FHOD3, FKBP5, FKBP9, FLCN, FLG, FLG2, FLNC, FLRT2, FMN2, FN1, FNBP4, FNDC4, FOSL2, FOXE1, FOXJ3, FOXK1, FOXN1, FPGT, FPGT-TNNI3K, FRA10AC1, FRG2B, FRMD3, FRMD7, FRMPD1, FRY, FRYL, FSCN3, FSD1, FSHR, FSTL4, FTMT, FURIN, FXR2, FYN, G3BP2, G6PD, GAB2, GAB4, GABBR2, GABPA, GABRA1, GABRA3, GABRA5, GABRB1, GABRB3, GABRG3, GABRQ, GABRR1, GADL1, GALNT14, GBA2, GBA3, GBF1, GBP7, GCC2, GCG, GCM1, GCM2, GDF11, GDF5, GDPD2, GFUS, GGNBP2, GGT1, GGT5, GH2, GHR, GIGYF1, GIMAP7, GJB5, GJC1, GLDN, GLG1, GLT8D2, GLTP, GLYATL2, GNA13, GNAT2, GNAT3, GNAZ, GNB5, GOLGA4, GOLM2, GORAB, GOT1L1, GP1BA, GPAT2, GPC5, GPR107, GPR141, GPR142, GPR146, GPR15, GPR157, GPR17, GPR176, GPR6, GPR83, GPR87, GPRIN2, GPT2, GPX5, GRAMD1A, GRAMD1B, GRAMD1C, GRHL1, GRIA1, GRIA2, GRIA3, GRID1, GRIK2, GRIN2B, GRK1, GRK7, GRM1, GRM6, GSDMC, GSTA1, GSTM5, GTF2F1, GTF2H2, GTF2I, GTPBP3, GTSE1, GUCY1A1, GUCY2C, GXYLT2, H1-10, H1-2, H2AC4, H3C7, H4C12, HACE1, HADH, HAS3, HAUS5, HBB, HCAR2, HCN4, HECA, HECTD4, HECW1, HECW2, HELLS, HELQ, HELT, HEMGN, HENMT1, HEPACAM, HEPH, HERC2, HERC3, HERC4, HEXIM1, HEXIM2, HFE, HGFAC, HHIPL2, HIP1R, HKDC1, HLA-DOB, HLF, HMCN1, HMGCS1, HNMT, HNRNPH2, HOOK2, HOXA13, HOXB9, HOXC13, HPGD, HPS1, HPS3, HRCT1, HRG, HRH1, HRNR, HS3ST2, HS3ST3A1, HS6ST3, HSD17B1, HSPA4, HSPA6, HSPH1, HTR3A, HTR5A, HTR6, HUWE1, HYDIN, IDH1, IFIT1B, IFNA8, IFT172, IFT54, IGF2R, IGFBP1, IGSF1, IL12B, IL12RB2, IL17B, IL18R1, IL18RAP, IL1R2, IL27RA, IL2RB, IL2RG, IL33, IL33R, IL38, IL5RA, IL6R, IMPG1, IMPG2, ING5, INIP, INPP5J, INTS12, INTS5, INTS6L, INTU, IP6K3, IPO8, IQCJ-SCHIP1, IQGAP1, IQGAP2, IQGAP3, IQSEC3, IQUB, IRAK3, IRGC, IRX1, ISYNA1, ITCH, ITGA2, ITGAD, ITGAM, ITGB1, ITGB4, ITIH5, ITPRIPL1, ITSN1, JAG1, JAK1, JAK3, JSRP1, JUP, KANSL3, KAT6A, KATNBL1, KATNIP, KBTBD3, KCNA10, KCNA5, KCNG3, KCNH1, KCNH3, KCNH7, KCNK10, KCNN2, KCNQ2, KCNS3, KCTD11, KCTD21, KCTD7, KDM4A, KDM4C, KDM6A, KHDC4, KIAA1210, KIAA1755, KIF13B, KIF14, KIF18B, KIF1C, KIF20A, KIF4A, KIF4B, KIF5C, KIFC1, KIR2DL1, KIR2DL3, KLC4, KLF10, KLF6, KLHDC2, KLHDC7B, KLHDC8B, KLHL1, KLHL12, KLHL15, KLHL17, KLHL18, KLHL20, KLHL24, KLHL25, KLHL6, KLK1, KLK14, KMT2A, KMT2D, KMT2E, KMT5C, KNL1, KPNA1, KRT14, KRT15, KRT17, KRT24, KRT25, KRT27, KRT31, KRT34, KRT77, KRT78, KRT8, KRT82, KRT84, KRT86, KRTAP13-2, KRTAP23-1, KRTAP4-11, KSR2, KYAT3, L1TD1, L3MBTL1, LAMA2, LAMA3, LAMA4, LANCL1, LBP, LCMT2, LCN2, LDLRAD2, LDOC1, LEFTY1, LEPR, LGI4, LGSN, LHX5, LIFR, LILRA1, LILRB1, LILRB2, LILRB5, LINGO1, LIPA, LIPG, LMAN1, LMLN, LMNB2, LMNTD1, LMOD1, LMTK1, LPAR2, LPAR4, LPCAT2, LPIN1, LRBA, LRCH1, LRP12, LRP1B, LRP2, LRP4, LRRC18, LRRC30, LRRC31, LRRC4B, LRRC4C, LRRC58, LRRC71, LRRFIP2, LRRIQ1, LRRK2, LRRTM1, LRTM1, LRWD1, LTB4R, LTBP1, LTK, LTN1, LUC7L3, LUZP2, LYPD4, MACROD2, MAFB, MAG, MAGEA10, MAGEA6, MAGEB1, MAGEB18, MAGEB2, MAGEB4, MAGED1, MAGEL2, MAMDC2, MAMDC4, MAML1, MAML3, MAOB, MAP1A, MAP1S, MAP2K7, MAP3K5, MAP3K6, MAP7D3, MAPK10, MAPK15, MAPK8, MAPT, MARVELD3, MASTL, MATCAP2, MATN4, MAX, MBLAC2, MBOAT7, MBTD1, MC4R, MC5R, MCF2L, MCM4, MCM6, MCPH1, MCTP1, MDGA2, MDN1, MEAF6, MECOM, MED12L, MED22, MED25, MEGF9, MEIOC, MEIS1, MEIS2, MEMO1, MEP1B, MERTK, METTL17, METTL2A, MFSD6L, MFSD8, MGAT1, MGAT5, MICAL1, MICU3, MIER2, MINDY2, MINDY3, MIPEP, MKI67, MKRN3, MKS1, MLH1, MLYCD, MMP16, MMP17, MMP19, MMP3, MN1, MOB1A, MOCS3, MPDZ, MPHOSPH9, MPP1, MPV17L2, MRM3, MROH2B, MROH5, MRPL20, MRPS15, MRTFB, MS4A1, MS4A10, MS4A6A, MSH4, MSN, MSRB3, MTCL1, MTF1, MTHFD2, MTIF2, MTMR1, MTMR8, MTR, MTREX, MTSS2, MTUS1, MTUS2, MUC16, MUC17, MUC2, MUC5AC, MUC5B, MUSK, MX2, MYBPC1, MYCN, MYF5, MYH1, MYH15, MYH2, MYH3, MYH7, MYH8, MYLK2, MYNN, MYO15A, MYO16, MYO1H, MYO3A, MYO5A, MYO5C, MYO7A, MYOCD, MYOM1, MYOT, MYT1, NAA60, NAALAD2, NADK2, NALCN, NALF1, NAP1L3, NAPB, NAV3, NBEAL1, NBEAL2, NBPF1, NBPF11, NBPF14, NBPF3, NCAPD3, NCAPG, NCAPG2, NCAPH2, NCBP2L, NCKAP1, NCKAP1L, NCKAP5L, NCOA3, NCOA6, NCOR1, NDC80, NDRG4, NDST4, NDUFAF1, NDUFAF7, NEFM, NELL2, NETO2, NEURL1, NEUROG3, NEXMIF, NEXN, NF1, NFATC2, NFXL1, NFYC, NGDN, NGF, NHLRC4, NID1, NIPSNAP2, NISCH, NKTR, NLGN3, NLGN4X, NLRP12, NLRP13, NLRP3, NLRP4, NLRP9, NME8, NMNAT2, NMS, NMT1, NOAZFP, NOD2, NOLC1, NOM1, NOP2, NOP58, NOS2, NOX5, NPAP1, NPAS4, NPEPPS, NPHP3, NPHS1, NPNT, NPR3, NPTN, NPTX2, NR1H4, NR2F1, NR4A1, NRAP, NRDC, NRG3, NRXN1, NSD1, NSD3, NSDHL, NSMAF, NSMCE1, NSUN6, NT5C1B, NT5M, NTM, NUAK2, NUDT1, NUDT7, NUMA1, NUP205, NUP214, NUP62, NUP62CL, NUP88, NUTM1, NXPE1, NXPE3, NXPE4, NXPH2, NXPH3, OASL, OBP2A, OBSCN, OCA2, ODF2L, OPLAH, OPRD1, OPRK1, OPRM1, OR10AG1, OR10C1, OR10H1, OR10Q1, OR10T2, OR11H1, OR13C3, OR13C8, OR13F1, OR14C36, OR14I1, OR14J1, OR1S1, OR2A7, OR2AK2, OR2B11, OR2K2, OR2L8, OR2M2, OR2M5, OR2T3, OR2T33, OR2T4, OR2V2, OR2W3, OR4A15, OR4A16, OR4B1, OR4C6, OR4D5, OR4K14, OR4N4, OR51A4, OR51E2, OR51G1, OR51I2, OR52B2, OR52E2, OR52R1, OR56A3, OR56B4, OR5D14, OR5H14, OR5H15, OR5K4, OR5M1, OR5M11, OR5P2, OR5T3, OR6C3, OR6M1, OR6N1, OR6T1, OR7E24, OR7G1, OR8A1, OR8B12, OR8B2, OR8D1, OR8H2, OR8H3, OR8K3, OR9K2, OSBP, OSBPL1A, OSBPL6, OTC, OXCT1, OXR1, OXSM, P2RY14, PACSIN1, PAK5, PALB2, PAM, PAMR1, PAPPA, PARP4, PARPBP, PAX6, PAX8, PBRM1, PCDH11X, PCDH11Y, PCDH15, PCDH17, PCDH19, PCDH7, PCDHA1, PCDHA10, PCDHA12, PCDHA13, PCDHA8, PCDHAC1, PCDHAC2, PCDHB14, PCDHB4, PCDHB6, PCDHB8, PCDHGA11, PCDHGA4, PCDHGA8, PCDHGB2, PCDHGB3, PCDHGB4, PCGF1, PCLO, PCMTD1, PCNT, PCNX1, PCNX2, PCSK1, PCSK5, PCSK6, PCYT1A, PDCD10, PDE12, PDE1C, PDE2A, PDE4B, PDE8B, PDGFRL, PDILT, PDK1, PDP1, PDS5B, PDSS1, PDZD8, PEG3, PER3, PEX14, PEX16, PHACTR2, PHC3, PHF20, PHLDA2, PHLDB3, PHTF1, PI4KB, PIGF, PIGM, PIH1D2, PIK3AP1, PIK3C3, PIK3CA, PIK3R1, PIK3R2, PILRA, PIN4, PIWIL1, PIWIL4, PKD1L1, PKD2, PKDREJ, PKHD1L1, PKP3, PLA1A, PLA2G3, PLA2G4A, PLA2R1, PLCB1, PLCG1, PLCG2, PLCH1, PLCL1, PLEC, PLEKHA4, PLEKHA7, PLEKHA8, PLEKHG1, PLEKHG4, PLEKHG7, PLEKHH2, PLIN2, PLK2, PLOD2, PLPPR1, PLXNA4, PMEL, PMS2, PNLIPRP3, PODNL1, PODXL2, POGZ, POLA1, POLD1, POLE, POLK, POLR1A, POLR2G, POM121L12, POMGNT1, POTEA, POTEH, POU6F2, PPARGC1A, PPARGC1B, PPFIA2, PPFIA4, PPFIBP2, PPID, PPIL3, PPM1H, PPM1J, PPP1R14A, PPP1R1B, PPP1R3A, PPP1R42, PPP2R3B, PPP4C, PPP4R1, PPRC1, PRAMEF1, PRAMEF11, PRCC, PRDM10, PRDM13, PRDM4, PRDX6, PREX1, PREX2, PRICKLE2, PRKCG, PRKCQ, PRMT1, PROKR2, PROX1, PRPF6, PRPS2, PRR14, PRR23C, PRR35, PRRC2A, PRSS1, PRSS12, PRSS33, PRSS35, PSMB2, PSMD1, PTCHD4, PTEN, PTER, PTGDR, PTGS1, PTPN13, PTPN14, PTPRB, PTPRC, PTPRH, PTPRJ, PTPRM, PTPRR, PTPRT, PURA, PXDN, PXDNL, PXYLP1, QSER1, RAB20, RAB23, RAB3GAP1, RAB3IP, RAB6B, RABGGTB, RACGAP1, RAD51AP2, RAD51B, RADX, RAG1, RALGAPA1, RANBP6, RANBP9, RANGRF, RAPGEF4, RASGRF2, RASGRP1, RASSF9, RAX, RB1, RB1CC1, RBAK-RBAKDN, RBFA, RBL1, RBM18, RBM19, RBM28, RBM46, RBM47, RBP3, RBPMS, RC3H1, RCBTB2, RCC1, REG1A, REG1B, RELN, REPS1, REPS2, RESF1, REST, RET, REV1, REV3L, REXO1, REXO4, RFC4, RFC5, RFLNB, RFPL1, RFTN2, RFWD3, RGL2, RGP1, RGS1, RGS5, RHOBTB3, RHOJ, RHOT2, RICTOR, RIMBP2, RIOX2, RIPPLY2, RMC1, RMDN3, RMND1, RNF112, RNF126, RNF128, RNF14, RNF141, RNF152, RNF185, RNF213, RNF38, ROBO1, ROBO4, ROCK1, RP1, RPAP2, RPL22, RPL5, RPL6, RPS20, RPS6KA1, RPS6KA4, RRAGD, RRM2, RRP1, RRP15, RSF1, RSRP1, RTL1, RTN4, RTTN, RUBCNL, RUMY1, RUNDC3B, RYR1, RYR2, RYR3, SACK1G, SALL4, SANBR, SAT1, SATB1, SAXO1, SCAF1, SCAF11, SCAP, SCAPER, SCG2, SCGB1D1, SCML4, SCN1A, SCN3A, SCN5A, SCN8A, SCNN1B, SCRN3, SDK1, SEC14L3, SEC24D, SECISBP2, SEL1L3, SEMA3C, SEMA3D, SEMA3E, SEMA5A, SEMA5B, SEMA6A, SERAC1, SERPINB2, SERPINB4, SERPINB8, SERPINB9, SERPINE3, SERPING1, SERPINI1, SERTAD4, SESN1, SETBP1, SETD2, SETDB1, SEZ6L, SF3B4, SFI1, SFPQ, SFRP2, SGCE, SGIP1, SGO2, SH2B1, SH2D1B, SH2D2A, SH3KBP1, SH3TC1, SH3TC2, SHANK2, SHOC1, SHPRH, SHROOM4, SI, SIDT1, SIGLEC10, SIGLEC6, SIK3, SIRPB1, SIRPG, SIRT2, SIX4, SLAMF7, SLC11A2, SLC12A6, SLC13A2, SLC14A2, SLC16A4, SLC18A2, SLC1A6, SLC1A7, SLC20A1, SLC22A10, SLC24A1, SLC24A3, SLC25A41, SLC26A5, SLC34A1, SLC34A3, SLC35A1, SLC35F1, SLC35F3, SLC35G3, SLC39A12, SLC39A4, SLC44A1, SLC44A2, SLC44A5, SLC45A2, SLC4A1, SLC4A10, SLC4A9, SLC52A1, SLC5A2, SLC5A6, SLC67A2, SLC6A1, SLC6A16, SLC6A3, SLC6A7, SLC7A5, SLC9A4, SLC9A6, SLC9C1, SLC9D1, SLCO1B1, SLCO3A1, SLCO5A1, SLCO6A1, SLF2, SLIT3, SLITRK4, SLITRK5, SLX4IP, SMAD2, SMAD4, SMARCA2, SMC1B, SMC3, SMG1, SMPD4, SMS, SMURF2, SND1, SNRK, SNRPD3, SNTG1, SNX14, SNX21, SNX25, SOAT1, SOHLH2, SON, SORCS1, SORCS2, SOWAHC, SOX14, SOX7, SPATA31D1, SPDEF, SPEF2, SPEG, SPINT2, SPMAP2, SPNS1, SPRR1A, SPTA1, SPTAN1, SPTBN4, SREBF1, SRPRA, SRRD, SRRM1, SRSF11, SS18, SSTR4, ST13, ST14, ST18, ST6GALNAC1, ST7, ST8SIA2, STAB2, STAG2, STAG3, STAMBP, STARD3NL, STARD8, STAT6, STC1, STK16, STK31, STOX2, STPG4, STRN, STRN4, STT3A, STYXL1, SUCLG1, SUGCT, SULT1A2, SUPT3H, SUPT6H, SUPT7L, SVEP1, SVIL, SVOPL, SYAP1, SYCP1, SYCP2L, SYDE2, SYNE1, SYNE2, SYNE3, SYNPO2L, SYT10, SYT16, SYT17, SYVN1, TAC4, TACC2, TACR3, TAF1, TAF1L, TAF2, TAF9, TAF9B, TAFA2, TANGO6, TAPBP, TBC1D31, TBC1D32, TBC1D8, TBCK, TBX19, TBX3, TCAF2, TCF3, TCHH, TCOF1, TCTN2, TDO2, TDRD6, TEAD1, TEDC2, TENM1, TENM2, TENM4, TESPA1, TET3, TEX10, TEX14, TEX29, TEX47, TFAP2D, TFPT, TG, TGFBI, TGIF2LX, TGM1, THADA, THNSL1, THSD1, THSD4, THSD7A, THSD7B, TIAM1, TIAM2, TIGD2, TIMM17A, TIMP3, TIPARP, TLE4, TLK2, TLR4, TM6SF1, TM9SF4, TMC3, TMC6, TMEM108, TMEM117, TMEM119, TMEM132B, TMEM132D, TMEM132E, TMEM150C, TMEM175, TMEM181, TMEM74, TMEM97, TMOD3, TMTC4, TNFRSF8, TNIK, TNK2, TNKS2, TNN, TNR, TNXB, TP53, TPCN2, TPD52L2, TPI1, TPR, TRAK1, TRAPPC12, TRHDE, TRIM10, TRIM23, TRIM29, TRIM42, TRIM51, TRIM55, TRIM58, TRIM60, TRIM66, TRIM7, TRIP10, TRIP12, TRMT1, TRMT10A, TRPC4AP, TRPC5, TRPM2, TRPM3, TRPM4, TRPS1, TRPV6, TSC1, TSEN2, TSGA10, TSHR, TSHZ1, TSHZ3, TSKS, TSPAN12, TSPAN7, TSPYL4, TTC3, TTK, TTN, TTYH2, TUBA1A, TUBB4A, TULP1, TVP23B, TWSG1, TYRO3, TYRP1, TYW1, TYW2, UBA52, UBA7, UBC, UBE3A, UBE3B, UBN1, UBN2, UBQLN2, UBQLN3, UBR2, UBR5, UBXN1, UBXN2A, UBXN4, UGGT2, UGT1A10, UGT1A8, UGT2A3, UGT2B28, UGT3A1, ULK1, UNC13B, UNC13C, UNC5C, UNC79, UNK, URI1, UROS, USE1, USH2A, USP12, USP15, USP24, USP25, USP26, USP28, USP34, USP4, USP51, USP7, USP8, USP9X, UTP14C, UTRN, UTS2R, UVRAG, VEZF1, VIRMA, VPS13C, VPS13D, VPS29, VPS41, VPS8, VWA8, WDFY3, WDR20, WDR59, WDR76, WDR81, WDSUB1, WNT2B, WNT3, WNT5A, WSB1, WWC1, WWC3, XIRP2, XPOT, XRN1, XRN2, XYLT2, YAP1, YBX2, YBX3, YEATS2, YIPF5, YLPM1, YME1L1, YOD1, ZAP70, ZBBX, ZBED8, ZBTB21, ZBTB38, ZBTB7B, ZBTB9, ZC3H12C, ZC3H8, ZC3HAV1, ZDBF2, ZDHHC14, ZDHHC20, ZDHHC7, ZFC3H1, ZFHX3, ZFHX4, ZFP28, ZFP64, ZFP69B, ZFPM2, ZFR, ZFYVE16, ZFYVE9, ZGRF1, ZKSCAN2, ZKSCAN4, ZMIZ2, ZNF107, ZNF211, ZNF221, ZNF233, ZNF254, ZNF266, ZNF274, ZNF280A, ZNF292, ZNF30, ZNF320, ZNF33A, ZNF341, ZNF347, ZNF415, ZNF423, ZNF429, ZNF43, ZNF462, ZNF479, ZNF48, ZNF483, ZNF485, ZNF493, ZNF506, ZNF513, ZNF514, ZNF521, ZNF536, ZNF559, ZNF566, ZNF568, ZNF571, ZNF573, ZNF574, ZNF596, ZNF597, ZNF599, ZNF610, ZNF630, ZNF654, ZNF716, ZNF750, ZNF75D, ZNF764, ZNF786, ZNF789, ZNF804A, ZNF808, ZNF814, ZNF831, ZNF836, ZNF860, ZNF98, ZNFX1, ZNG1F, ZNRF3, ZP4, ZSCAN20, ZSCAN29
